Source: Rummagene, which extracts columns of genes from supplementary tables. Genes are given as human symbols even where the study used another organism, and not in the table's order.

Genes (14): CXCR4, FOXA2, NANOG, NEUROD1, PAX6, PAX4, NKX6-1, ACTB, NKX2-2, PDX1, POU5F1, SOX2, KDM1A, SOX9
Column: 13287_2020_1674_MOESM6_ESM.docx-0-Gene
Caption: normalized to β-actin (ACTB) expression. The PCR primers are listed in Additional file: Table **S2**  Additional file 6: Table S2. Primer sequences for real time PCR

Paper: PMC7189473
